Paper: PMC13607266
Gene lists read by software from the paper's tables and supplementary files (Rummagene). Names were converted to human gene symbols, whatever the organism studied; row order is not kept.

Column: v1.xml-Table_4-Protein
Genes (14): ANXA5, C4A, CD63, COL3A1, DSP, GSN, JUP, MMP1, MMP2, MMP9, MPO, S100A2, SERPINA1, UBB
